Paper: PMC13638407
Source: Rummagene, which extracts columns of genes from supplementary tables. Genes are given as human symbols even where the study used another organism, and not in the table's order.

Column: Table_1.docx-3-Item
Genes (5): C2, C3, C4A, C5, C6

Column: Table_1.docx-6-Item
Genes (6): ATP5PF, F2, F3, F5, F7, F8
